Paper: PMC9371615
Source: Rummagene, which extracts columns of genes from supplementary tables. Genes are given as human symbols even where the study used another organism, and not in the table's order.

Column: Table_1.xlsx-Phosphopeptides_detected-Gene_name
Caption: Details of all phosphopeptides detected, including information about specific phosphorylation events, are detailed in **Supplementary File 1**  Phosphoproteomics dataset  Click here for additional data file
Genes (1603): AAGAB ABCB4 ABCC5 ABCF1 ABI1 ABRAXAS1 ACAP1 ACAP2 ACD ACIN1 ACLY ACSL1 ACSS2 ACTB ADAR ADD1 ADD3 ADGRE3 ADISSP ADNP AEBP2 AFF4 AGAP2 AGFG1 AGPS AGTRAP AHCTF1 AHNAK AIF1 AK6 AKAP13 AKAP8 AKR7A2 AKT1 AKT1S1 AKT2 ALDOA ALDOC ALG3 ALKBH5 ALPL ALS2 ALYREF AMOT AMPD2 AMPD3 ANK3 ANKIB1 ANKRD13D ANKS1A ANP32A ANP32E ANXA1 ANXA3 AP2M1 AP3B1 AP3D1 APBB1IP APEH APOBR APRT ARAF ARAP1 AREL1 ARFGAP1 ARFGEF1 ARFGEF2 ARG1 ARHGAP1 ARHGAP12 ARHGAP15 ARHGAP18 ARHGAP25 ARHGAP27 ARHGAP30 ARHGAP35 ARHGAP4 ARHGAP45 ARHGAP9 ARHGDIA ARHGDIB ARHGEF1 ARHGEF11 ARHGEF18 ARHGEF2 ARHGEF6 ARHGEF7 ARID1A ARID3A ARID4A ARID4B ARK2N ARL3 ARL6IP4 ARMC10 ARPC1B ARRB1 ARVCF ASAP1 ASAP2 ASH1L ASH2L ASMTL ATAD2B ATF2 ATF7IP ATG16L1 ATG4B ATM ATP11B ATP2A2 ATP2B4 ATP6V0A2 ATP6V1C2 ATP8A1 ATRX ATXN2L B3GALNT1 BABAM1 BACH1 BAD BAG6 BAP1 BASP1 BAZ1A BAZ1B BAZ2B BBX BCAS3 BCKDHA BCL6 BCL7C BCLAF1 BCR BEGAIN BICD2 BICRAL BIN2 BIRC6 BLTP1 BLTP3B BNIP2 BOD1L1 BORCS6 BRAF BRAP BRD1 BRD3 BRD4 BRD8 BRD9 BRPF1 BRSK1 BSG BUD13 BYSL BZW2 C16orf54 C17orf75 C1orf35 C2CD2L C2CD5 C5AR1 C6 C9orf78 CAAP1 CAD CAMK1D CAMK2G CAMKK1 CAMKK2 CAND1 CANX CAP1 CAPG CAPZA2 CAPZB CARD9 CARHSP1 CARS1 CASC3 CAST CBFB CBL CBX3 CBX8 CCAR2 CCDC12 CCDC126 CCDC186 CCDC33 CCDC43 CCDC6 CCDC86 CCDC88B CCDC97 CCM2 CCNH CCNL1 CCNL2 CCNT2 CCNY CCNYL1 CCR1 CCSER2 CCZ1 CD44 CD93 CDK11A CDK12 CDK13 CDK14 CDK17 CDK2 CDKN2AIP CDS2 CDV3 CDYL CEBPE CEBPZ CENPA CENPB CENPC CEP170 CEP192 CEP350 CEP43 CEP68 CERS2 CERT1 CETN2 CFAP57 CFL1 CHAMP1 CHCHD3 CHD1 CHD3 CHD4 CHERP CHLSN CHMP2B CHMP3 CIC CIRSR CLASP1 CLASP2 CLASRP CLIP1 CLK1 CLK3 CLK4 CLN3 CLNS1A CLTA CLTC CNOT12 COCH COLGALT2 COPA COPB2 CORO1A CPD CPNE3 CPSF2 CPSF7 CRBN CREB1 CREBBP CRTC1 CRTC2 CSF2RB CSPP1 CSRP1 CSTF3 CTDP1 CTDSPL2 CTNNA1 CTNNBL1 CTPS1 CTPS2 CTR9 CTSG CTTN CUL4A CWC25 CXCR2 CXCR4 CYBA CYBRD1 CYC1 CYP11B1 DAP DAPK2 DAXX DBNL DCAF10 DCAF11 DCAF6 DCAF8 DCK DDB2 DDIT4L DDX1 DDX21 DDX24 DDX3X DDX4 DDX41 DDX42 DDX46 DDX55 DEAF1 DEF8 DEFA3 DEK DENND4A DENND4C DENR DFFA DGCR8 DHX16 DIAPH3 DIDO1 DIS3L2 DKC1 DLG1 DLGAP4 DMAP1 DMXL1 DMXL2 DNAJC1 DNAJC2 DNAJC5 DNAJC9 DNM1L DNMT1 DNMT3A DOCK11 DOCK2 DOCK5 DOCK7 DOCK8 DOK3 DOP1B DPF2 DPYSL2 DSN1 DSP DSTN DTNA DTNBP1 DTX3L DYNC1I2 DYNC1LI1 DYNC1LI2 DYRK1A DYSF EAF1 EAPP EBAG9 EBF2 EDC4 EEF1B2 EEF1D EEPD1 EFCAB5 EFHD2 EFR3A EFTUD2 EGLN1 EHBP1 EHBP1L1 EHD1 EIF2A EIF2B1 EIF2S2 EIF3B EIF3D EIF3G EIF3J EIF4E2 EIF4ENIF1 EIF4G1 EIF4G2 EIF4G3 EIF5 EIF5B ELF1 ELL ELMO1 EMB EMD EML3 EML4 ENO1 ENSA ENTREP1 EP300 EP400 EPB41 EPS15 EPS15L1 ERBIN ERCC5 ERCC6 ERICH1 ESYT1 ESYT2 ETV6 EVI2B EVL EXOC1 EXOC7 EXOSC9 F11R FAM177A1 FAM53C FAM76B FAS FBRS FBXL12 FBXL20 FBXO4 FCER1G FCHO2 FERMT3 FFAR2 FGD3 FGR FHIP1B FIP1L1 FKBP15 FKBP5 FLCN FLI1 FLII FLNA FLYWCH2 FMNL1 FNBP1 FNBP4 FOSL2 FOXJ2 FOXK1 FOXK2 FREM2 FRMD8 FRMPD3 FRY FRYL FSHR FTH1 FXR2 FYB1 FYN FYTTD1 G3BP1 G3BP2 G6PD GAB2 GABRA3 GANAB GAPDH GARIN2 GAS7 GATAD2A GATAD2B GBF1 GCFC2 GCHFR GFPT1 GGA3 GIGYF1 GIGYF2 GIMAP4 GIT1 GIT2 GLCCI1 GLUL GMIP GNL1 GOLGA4 GOLGB1 GOSR1 GPALPP1 GPAT3 GPATCH1 GPATCH8 GPCPD1 GPI GPN1 GPS1 GRAP2 GRK2 GRK6 GSDMD GSK3A GSTT4 GTF2F1 GTF3C1 GTF3C2 GTF3C3 GTF3C4 GTPBP1 GTPBP4 GYS1 H1-2 H1-3 H1-4 H1-5 H3-3B H4C1 HACD3 HASPIN HBP1 HCAR2 HCAR3 HCFC1 HCK HCLS1 HDAC1 HDAC2 HDAC4 HDAC5 HDGF HDGFL2 HECTD1 HEXIM2 HGSNAT HIRIP3 HK3 HLA-A HLA-B HLA-C HLA-E HMG20A HMGA1 HMGB1 HMGB2 HMGN1 HMGN3 HNRNPA1 HNRNPA2B1 HNRNPA3 HNRNPC HNRNPD HNRNPH1 HNRNPH3 HNRNPK HNRNPLL HNRNPM HNRNPU HNRNPUL1 HOMER3 HP1BP3 HS1BP3 HSF5 HSH2D HSP90AA1 HSP90AB1 HSP90B1 HSPA1A HSPB1 HTATSF1 HTT HUWE1 HVCN1 IARS1 ICAM3 IFI16 IFNAR1 IGF2BP2 IGF2R IGSF10 IKBKB IKBKG IKZF1 IL16 IL17RA IL1RAP ILF3 ILKAP IMPDH2 ING5 INPP5D INTS10 INTS12 INTS13 INTS3 IPCEF1 IQGAP1 IQGAP2 IQSEC1 IQSEC2 IRAK3 IRF2BPL IRF3 IRS2 ISCU ISY1 ITGAL ITGAM ITPRID2 ITSN2 IVNS1ABP IWS1 JDP2 JPT1 JUNB JUND KANSL1 KANSL2 KAT6A KAT7 KCNAB2 KCTD12 KDM1A KDM1B KDM2A KDM2B KDM4B KDM5A KDM5C KDR KGD4 KHDRBS1 KHNYN KHSRP KIAA0930 KIAA1143 KIAA1217 KIF13A KIF13B KIF1B KIF21A KIF21B KIF27 KLC1 KLC2 KLC4 KLF2 KLF3 KLHL20 KMT2A KMT2B KMT2D KMT5A KNG1 KPNA3 KPNA4 KRI1 KSR1 KTN1 LAMC1 LARP1 LARP7 LAS1L LASP1 LAT2 LBR LCP1 LCP2 LEMD3 LENG1 LEO1 LILRB3 LIMA1 LIN37 LMCD1 LMNA LMNB1 LMO7 LPCAT2 LPIN2 LRCH4 LRRFIP1 LRRFIP2 LRRK2 LRWD1 LSM14A LSP1 LST1 LTB4R LTF LUC7L2 LUC7L3 LY6G5C LYN LYST LYZ MACROH2A1 MAD1L1 MAG MAML1 MAP1S MAP2K2 MAP2K4 MAP2K6 MAP3K1 MAP3K2 MAP3K3 MAP3K5 MAP3K7 MAP3K8 MAP4 MAP4K2 MAP4K4 MAP7D1 MAPK1 MAPK14 MAPK7 MAPKAP1 MARCKS MARCKSL1 MARF1 MARK2 MARK3 MAST2 MAST3 MATR3 MAX MBD1 MBD4 MBOAT7 MBP MCEMP1 MCM2 MCM3 MCM3AP MCMBP MCRS1 MCTP2 MDC1 MDN1 MECP2 MED1 MED14 MED24 MEF2D MEFV MEPCE MFAP1 MIA2 MICAL1 MICALL1 MICALL2 MIDEAS MIER1 MINAR1 MINDY1 MINK1 MISO1 MKI67 MLF2 MME MMP15 MMP9 MNDA MOB1B MOBP MON1B MORC2 MORC3 MPHOSPH8 MPO MPP1 MPST MRE11 MRGBP MRPL45 MRPS31 MSL1 MSL3 MSN MTA2 MTDH MTFR1L MTMR10 MTMR12 MTMR3 MUC16 MUC5B MUS81 MVB12A MVP MYBBP1A MYCBP2 MYEF2 MYH9 MYL12A MYO18A MYO18B MYO1F MYO9B MYSM1 N4BP1 NAA15 NACA NADK NAGK NAP1L4 NAPRT NBAS NBEAL2 NCAPG NCBP1 NCBP3 NCF1 NCF2 NCK1 NCK2 NCOA1 NCOA2 NCOA4 NCOA5 NCOA7 NCOR1 NCOR2 NDE1 NDEL1 NDRG1 NDRG3 NECTIN1 NEK4 NELFA NELFB NELFE NEMF NF1 NFAM1 NFATC3 NFRKB NFYA NHERF1 NHSL2 NIBAN1 NIBAN2 NIN NIPBL NKAP NKD1 NME1 NMNAT1 NOB1 NOC2L NOL8 NONO NOP56 NOP58 NOTCH2 NPM1 NR2C2 NRBP1 NRDC NSD3 NSF NSFL1C NSRP1 NSUN2 NUCKS1 NUCLEOLIN NUDT14 NUFIP2 NUMA1 NUP153 NUP188 NUP214 NUP50 NUP88 NUP98 OFD1 OGA OGFR OR2T27 OSBP OSBPL11 OSBPL1A OSBPL8 OSTF1 OTUB1 OTUD4 OXER1 OXR1 OXSR1 P2RX4 P2RY8 PA2G4 PABIR1 PABIR2 PABPN1 PACS1 PAG1 PAGR1 PAK1 PAK2 PALLD PALS1 PANK2 PAPOLG PARN PARP12 PARP4 PAXBP1 PAXX PBRM1 PBX2 PCBP1 PCLO PCM1 PCNP PCNX1 PCTP PCYT1A PDAP1 PDCD4 PDCD5 PDE3B PDE4D PDHA1 PDIA6 PDLIM2 PDPK1 PDS5A PDS5B PDZD8 PDZRN3 PEAK3 PEBP1 PECAM1 PELP1 PFKFB2 PFKFB3 PGAM1 PGD PGGHG PGK1 PGM1 PGM2 PGM2L1 PGM3 PGRMC1 PGRMC2 PHACTR2 PHACTR4 PHC2 PHF12 PHF2 PHF23 PHF3 PHF6 PHIP PHKA2 PHKB PHRF1 PI4KB PIAS1 PICALM PIEZO1 PIGS PIK3AP1 PIK3R1 PIK3R5 PIP4P1 PIP4P2 PIP5K1B PITPNM1 PKM PKN1 PKN2 PLA2G4A PLAGL2 PLCB2 PLCG2 PLCL1 PLCL2 PLD1 PLEC PLEKHA2 PLEKHF1 PLEKHF2 PLEKHG3 PLEKHM2 PLEKHO1 PLEKHO2 PLPP6 PLXDC2 PLXNC1 PML PMM2 PNISR PNKP PNN PNP POGZ POLD3 POLDIP3 POLK POLR2A POLR2C POLR3E POU2F1 PPAN PPFIA1 PPHLN1 PPID PPIG PPIL4 PPIP5K2 PPM1H PPP1R12A PPP1R12C PPP1R18 PPP1R2 PPP1R3D PPP4R2 PPP6R1 PPP6R3 PRAM1 PRCC PRDM2 PREX1 PRKAB1 PRKAB2 PRKACA PRKAR1A PRKAR2A PRKAR2B PRKCA PRKCB PRKCD PRKD2 PRKD3 PRKDC PRMT3 PRP4K PRPF3 PRPF38A PRPF40A PRPF6 PRPSAP1 PRPSAP2 PRR12 PRR14L PRRC2A PRRC2B PRRC2C PRUNE2 PSD4 PSIP1 PSMA3 PSMD1 PSMD11 PSMD2 PSME1 PSMG2 PTGES3 PTK2B PTMA PTPN12 PTPN22 PTPN6 PTPN7 PTPRA PTPRC PUM2 PUS1 PWP1 PXN RAB10 RAB11FIP1 RAB11FIP4 RAB12 RAB31 RAB32 RAB37 RAB3GAP1 RAB3IP RAB44 RAB7A RAB8B RABEP1 RABL6 RACGAP1 RAD50 RAD9A RALBP1 RALGAPA1 RALGAPA2 RALGPS2 RALY RANBP1 RANBP2 RANBP3 RANGAP1 RAP1GAP2 RAPGEF1 RAPGEF2 RAPGEF6 RASAL3 RASGRP2 RASGRP4 RASSF3 RASSF5 RBBP6 RBL2 RBM10 RBM12B RBM14 RBM15 RBM17 RBM23 RBM25 RBM33 RBM39 RBM4 RBM5 RBM6 RBM7 RBM8A RBMX RCAN3 RCC1 RCOR1 RCOR3 RCSD1 REEP4 REPS1 RER1 RERE RESF1 RETREG2 RETREG3 REV3L RFC1 RFFL RFLNB RFX1 RFX5 RGS14 RGS19 RGS3 RHBDF2 RHOD RIC8A RICTOR RIF1 RIPK3 RIPOR1 RIPOR2 RLF RNF113A RNF139 RNF168 RNF169 RNF20 RNF213 RNF31 RNF34 RNH1 ROCK1 RP2 RPL18A RPL27A RPL29 RPLP0 RPLP2 RPRD1B RPRD2 RPS29 RPS3 RPS6KA1 RPS6KA2 RPS6KA3 RPS6KA5 RPS6KC1 RPTOR RRAGC RRAS2 RRBP1 RRP12 RRP8 RSBN1L RSF1 RSL1D1 RTN3 RTN4 RUNX1 S100A9 SAC3D1 SACM1L SAFB SAFB2 SAMD13 SAMD9 SAMSN1 SAP130 SAP30 SAP30L SARNP SART1 SASH3 SCAF1 SCAF11 SCAF4 SCAF8 SCAMP2 SCAMP3 SCFD1 SCML2 SCRIB SCYL1 SDE2 SEC16A SEC22B SEC23IP SEC31A SEC61B SEC62 SENP7 SEPTIN2 SEPTIN5 SEPTIN6 SEPTIN7 SEPTIN9 SERPINB1 SETD1B SF1 SF3A1 SF3A3 SF3B1 SF3B2 SFPQ SFSWAP SGPP1 SGSM2 SH2D3C SH3BP1 SH3BP2 SH3BP5L SH3KBP1 SHCBP1 SIGLEC5 SIGLEC9 SIK3 SIN3A SIPA1 SIPA1L1 SIPA1L2 SIRPA SIRT1 SKAP2 SLA SLAIN2 SLC12A6 SLC16A3 SLC26A6 SLC2A3 SLC4A1AP SLC5A6 SLC66A2 SLC9A1 SLCO4C1 SLK SLTM SMAD2 SMARCA2 SMARCA4 SMARCA5 SMARCC1 SMARCC2 SMARCD2 SMC1A SMC4 SMC5 SMCR8 SMG8 SMN1 SNAP23 SNAP29 SND1 SNIP1 SNRNP200 SNRNP27 SNRNP70 SNTB1 SNTB2 SNW1 SNX1 SNX12 SNX17 SNX2 SNX3 SON SP1 SP100 SP110 SP140L SP3 SPAG1 SPAG9 SPAST SPECC1 SPEN SPI1 SPN SPTAN1 SPTBN1 SQSTM1 SRF SRGAP1 SRPK1 SRPK2 SRRM1 SRRM2 SRRT SRSF1 SRSF10 SRSF11 SRSF2 SRSF3 SRSF4 SRSF6 SRSF9 SSB SSH3 SSR1 SSRP1 ST13 STAG1 STAG2 STAT1 STAT3 STAT5B STBD1 STIM1 STK10 STK11IP STK17B STK24 STK26 STK3 STK39 STK4 STMN1 STOM STRIP1 STRN STRN3 STT3B STUB1 STX10 STX4 STX7 STXBP5 SUB1 SUDS3 SUGP2 SUMO1 SUN2 SUPT5H SUPT6H SUPV3L1 SUZ12 SVIL SYMPK SYNE1 SYNE2 SYNJ1 SYNRG SYT6 SYTL1 SYTL3 SZRD1 TAB1 TAB2 TACC2 TACC3 TAF12 TAF7 TAGAP TAGLN2 TALDO1 TANC1 TANC2 TAOK3 TAS1R2 TBC1D1 TBC1D10A TBC1D10B TBC1D10C TBC1D15 TBC1D2 TBC1D2B TBC1D5 TBC1D9B TBKBP1 TCEA1 TCEAL3 TCF20 TCIRG1 TCOF1 TERF2IP TET2 TFE3 TFIP11 TFPT THEMIS2 THOC1 THOC2 THOC5 THRAP3 THUMPD1 TJAP1 TKT TLE3 TLE4 TLN1 TMBIM1 TMC8 TMCC1 TMCC3 TMEM154 TMEM179B TMEM181 TMEM230 TMEM63A TMF1 TMOD3 TMPO TMX1 TMX4 TNFAIP2 TNIP1 TNRC18 TNRC6C TNS1 TOE1 TOM1 TOMM22 TOMM70 TOP2A TOP2B TOPBP1 TOPORS TOR1AIP1 TOR4A TOX4 TP53BP1 TPD52 TPD52L2 TPI1 TPR TRA2A TRA2B TRAF2 TRAFD1 TRAPPC10 TRAPPC9 TRIM22 TRIM24 TRIM25 TRIM28 TRIM33 TRIM56 TRIP12 TRIR TRPM1 TRPT1 TRRAP TSC2 TSG101 TSLIG2 TTC7A TUBA1B TUT7 TXLNA TXNL1 TYROBP U2SURP UBA1 UBAP2L UBE2J1 UBE2O UBE4B UBL7 UBN1 UBR4 UBXN2B UBXN7 UCHL3 UCK1 UFD1 UGP2 UIMC1 UNC13D UNC93B1 UNKL UPK3B URI1 USO1 USP10 USP14 USP15 USP16 USP24 USP34 USP4 USP47 USP7 USP8 USP9X UTP18 UTP3 VAMP2 VAMP4 VASP VAT1 VAV1 VAV3 VCL VCPIP1 VDAC1 VDAC2 VIM VIPAS39 VIRMA VPS4B VRK1 VSIR VSTM1 WAPL WAS WASF2 WASHC2A WASHC2C WASHC4 WBP11 WDFY3 WDR20 WDR26 WDR44 WDR48 WDR55 WDR7 WDTC1 WIPF1 WIZ WNK1 WRAP53 WTAP XPO1 XPO4 XPO6 XRCC1 XRCC6 XRN2 YBX3 YJU2 YTHDC1 YWHAQ YY1 ZBBX ZBTB17 ZBTB34 ZBTB7A ZC3H11A ZC3H13 ZC3H18 ZC3H4 ZC3HAV1 ZC3HC1 ZCCHC17 ZDHHC18 ZDHHC5 ZFAND5 ZFC3H1 ZFP36 ZFR ZFX ZFYVE19 ZFYVE26 ZGPAT ZMYM4 ZMYND8 ZNF106 ZNF148 ZNF185 ZNF217 ZNF22 ZNF281 ZNF316 ZNF318 ZNF322 ZNF567 ZNF592 ZNF609 ZNF652 ZNF687 ZNF800 ZNF830 ZRANB2 ZYX ZZEF1

Column: Table_1.xlsx-DMSO_enriched-Gene_name
Genes (61): ADD1 ADNP ARFGEF1 ARHGAP18 ARPC1B ATF2 BAZ1B CARS1 CCAR2 CCDC88B CCSER2 CHLSN DAXX DCAF10 DDX42 DENND4A EIF3G EIF4E2 ELL FBRS FLCN FRY GPI GTF2F1 HEXIM2 HNRNPH3 KIAA0930 LMCD1 LRWD1 LSP1 MARCKS NCOR1 NIPBL NPM1 NUMA1 OSBPL11 OXER1 P2RX4 PARP12 PCBP1 PIGS PITPNM1 PSIP1 RBM25 RBM4 RFX1 RNF168 RPS3 SIRT1 SRPK1 STIM1 TCEA1 TCEAL3 TOP2B TOPORS TSG101 WASHC2C XRCC1 ZDHHC18 ZDHHC5 ZMYND8

Column: Table_1.xlsx-Neratinib_enriched-Gene_name
Genes (81): ADD1 ADD3 AIF1 AKAP8 ANKS1A ARHGAP1 ARHGEF2 ATXN2L BOD1L1 BRD9 C2CD2L C2CD5 CCDC6 CTTN DAXX DMXL2 DNAJC2 EIF4ENIF1 ELL ERCC6 ESYT2 FNBP1 GCFC2 GFPT1 GIT1 GLCCI1 GTF2F1 HCAR2 HNRNPC IL17RA INTS10 IRS2 LARP7 LMNB1 LMO7 LRCH4 LSM14A LSP1 MAP4K2 MAST3 MCTP2 MICALL2 MRPL45 MTDH MYO9B NBEAL2 NCOR1 NHSL2 NSRP1 OSBPL8 PACS1 PCTP PIP4P1 PLEKHO2 PPP1R2 RGS3 RPRD2 RSF1 RUNX1 SCAF11 SCAF4 SCML2 SH3KBP1 SIK3 SLK SMG8 SRRM1 SSR1 STRN STT3B TBC1D9B TCEA1 TLE3 TOP2B TRPM1 WDFY3 XRCC1 ZC3H18 ZC3HAV1 ZMYND8 ZYX

Column: Table_1.xlsx-Statistical_analysis-Gene_name
Genes (1498): ABCB4 ABCC5 ABCF1 ABI1 ABRAXAS1 ACAP1 ACAP2 ACD ACIN1 ACLY ACSL1 ACSS2 ACTB ADAR ADD1 ADD3 ADGRE3 ADISSP ADNP AFF4 AGAP2 AGFG1 AGPS AGTRAP AHCTF1 AHNAK AIF1 AK6 AKAP13 AKAP8 AKR7A2 AKT1 AKT1S1 AKT2 ALDOA ALDOC ALKBH5 ALPL ALS2 ALYREF AMOT AMPD2 AMPD3 ANK3 ANKIB1 ANKRD13D ANKS1A ANP32A ANP32E ANXA1 ANXA3 AP2M1 AP3B1 AP3D1 APBB1IP APEH APOBR APRT ARAF ARAP1 AREL1 ARFGAP1 ARFGEF1 ARFGEF2 ARG1 ARHGAP1 ARHGAP12 ARHGAP15 ARHGAP18 ARHGAP25 ARHGAP27 ARHGAP30 ARHGAP35 ARHGAP4 ARHGAP45 ARHGAP9 ARHGDIA ARHGDIB ARHGEF1 ARHGEF11 ARHGEF18 ARHGEF2 ARHGEF6 ARHGEF7 ARID1A ARID3A ARID4A ARID4B ARK2N ARMC10 ARPC1B ARRB1 ARVCF ASAP1 ASAP2 ASH1L ASMTL ATAD2B ATF2 ATF7IP ATG4B ATM ATP11B ATP2B4 ATP6V0A2 ATP6V1C2 ATP8A1 ATRX ATXN2L BABAM1 BACH1 BAD BAG6 BAP1 BASP1 BAZ1A BAZ1B BAZ2B BBX BCAS3 BCKDHA BCL7C BCLAF1 BCR BEGAIN BICRAL BIN2 BIRC6 BLTP1 BNIP2 BOD1L1 BORCS6 BRAF BRAP BRD1 BRD3 BRD4 BRD8 BRD9 BRPF1 BRSK1 BSG BUD13 BZW2 C16orf54 C17orf75 C1orf35 C2CD2L C2CD5 C5AR1 C6 C9orf78 CAAP1 CAD CAMK1D CAMK2G CAMKK1 CAMKK2 CAND1 CANX CAP1 CAPG CAPZA2 CAPZB CARD9 CARHSP1 CARS1 CASC3 CAST CBFB CBL CBX3 CBX8 CCAR2 CCDC12 CCDC126 CCDC186 CCDC43 CCDC6 CCDC86 CCDC88B CCDC97 CCM2 CCNH CCNL1 CCNL2 CCNT2 CCNY CCNYL1 CCR1 CCSER2 CCZ1 CD44 CDK11A CDK12 CDK13 CDK14 CDK17 CDKN2AIP CDV3 CDYL CEBPE CENPA CENPC CEP170 CEP192 CEP350 CEP43 CERS2 CERT1 CETN2 CFAP57 CFL1 CHAMP1 CHCHD3 CHD1 CHD3 CHD4 CHERP CHLSN CHMP2B CHMP3 CIC CLASP1 CLASP2 CLASRP CLIP1 CLK1 CLK3 CLK4 CLN3 CLNS1A CLTC COCH COPA COPB2 CPD CPNE3 CPSF2 CRBN CREB1 CREBBP CRTC1 CRTC2 CSF2RB CSPP1 CSRP1 CSTF3 CTDP1 CTDSPL2 CTNNA1 CTNNBL1 CTPS1 CTPS2 CTR9 CTSG CTTN CUL4A CWC25 CXCR2 CXCR4 CYBA CYBRD1 CYC1 CYP11B1 DAP DAPK2 DAXX DBNL DCAF10 DCAF11 DCAF6 DCAF8 DCK DDB2 DDIT4L DDX1 DDX21 DDX24 DDX3X DDX4 DDX41 DDX42 DDX46 DDX55 DEAF1 DEF8 DEFA3 DEK DENND4A DENND4C DENR DFFA DGCR8 DHX16 DIAPH3 DIDO1 DIS3L2 DKC1 DMXL1 DMXL2 DNAJC1 DNAJC2 DNAJC5 DNAJC9 DNM1L DNMT1 DNMT3A DOCK11 DOCK2 DOCK5 DOCK8 DOK3 DOP1B DPF2 DSN1 DSTN DTNA DTNBP1 DTX3L DYNC1I2 DYNC1LI1 DYNC1LI2 DYRK1A DYSF EAF1 EAPP EBAG9 EBF2 EDC4 EEF1B2 EEF1D EEPD1 EFCAB5 EFHD2 EFR3A EFTUD2 EGLN1 EHBP1 EHBP1L1 EHD1 EIF2A EIF2B1 EIF2S2 EIF3B EIF3D EIF3G EIF3J EIF4E2 EIF4ENIF1 EIF4G1 EIF4G3 EIF5 EIF5B ELF1 ELL ELMO1 EMB EML3 EML4 ENO1 ENSA EP300 EP400 EPB41 EPS15 EPS15L1 ERBIN ERCC5 ERCC6 ERICH1 ESYT1 ESYT2 ETV6 EVI2B EVL EXOC1 EXOC7 EXOSC9 F11R FAM177A1 FAM53C FAM76B FAS FBRS FBXL12 FBXL20 FBXO4 FCER1G FCHO2 FERMT3 FFAR2 FGD3 FGR FIP1L1 FKBP15 FKBP5 FLCN FLI1 FLII FLNA FLYWCH2 FMNL1 FNBP1 FNBP4 FOSL2 FOXJ2 FOXK1 FREM2 FRMPD3 FRY FRYL FSHR FTH1 FXR2 FYB1 FYN FYTTD1 G3BP1 G3BP2 G6PD GAB2 GABRA3 GANAB GAPDH GARIN2 GAS7 GATAD2A GATAD2B GBF1 GCFC2 GCHFR GFPT1 GIGYF1 GIGYF2 GIMAP4 GIT1 GIT2 GLCCI1 GLUL GMIP GNL1 GOLGA4 GOLGB1 GOSR1 GPALPP1 GPAT3 GPATCH1 GPATCH8 GPCPD1 GPI GPN1 GPS1 GRAP2 GRK2 GRK6 GSDMD GSK3A GSTT4 GTF2F1 GTF3C1 GTF3C2 GTF3C3 GTF3C4 GTPBP1 GYS1 H1-2 H1-3 H1-4 H1-5 H3-3B H4C1 HACD3 HBP1 HCAR2 HCFC1 HCK HCLS1 HDAC1 HDAC2 HDAC4 HDAC5 HDGF HDGFL2 HECTD1 HEXIM2 HGSNAT HIRIP3 HK3 HLA-A HLA-B HLA-C HLA-E HMG20A HMGA1 HMGB1 HMGB2 HMGN1 HMGN3 HNRNPA1 HNRNPA2B1 HNRNPA3 HNRNPC HNRNPD HNRNPH1 HNRNPH3 HNRNPK HNRNPLL HNRNPM HNRNPU HNRNPUL1 HOMER3 HP1BP3 HS1BP3 HSF5 HSH2D HSP90AA1 HSP90AB1 HSP90B1 HSPA1A HSPB1 HTATSF1 HTT HUWE1 HVCN1 IARS1 ICAM3 IFI16 IFNAR1 IGF2BP2 IGF2R IGSF10 IKBKB IKBKG IKZF1 IL16 IL17RA IL1RAP ILF3 ILKAP IMPDH2 ING5 INPP5D INTS10 INTS12 INTS13 INTS3 IPCEF1 IQGAP2 IQSEC1 IQSEC2 IRAK3 IRF2BPL IRF3 IRS2 ISCU ISY1 ITGAL ITGAM ITPRID2 ITSN2 IVNS1ABP IWS1 JDP2 JPT1 JUNB KANSL1 KANSL2 KAT6A KAT7 KCNAB2 KCTD12 KDM1A KDM1B KDM2A KDM2B KDM5A KDM5C KDR KHDRBS1 KHNYN KHSRP KIAA0930 KIF13A KIF13B KIF1B KIF21A KIF21B KIF27 KLC1 KLC2 KLC4 KLF2 KLF3 KLHL20 KMT2A KMT2B KMT2D KMT5A KNG1 KPNA3 KPNA4 KRI1 KSR1 LAMC1 LARP1 LARP7 LAS1L LASP1 LAT2 LCP1 LEMD3 LEO1 LILRB3 LIMA1 LIN37 LMCD1 LMNA LMNB1 LMO7 LPCAT2 LPIN2 LRCH4 LRRFIP1 LRRFIP2 LRRK2 LRWD1 LSM14A LSP1 LST1 LTB4R LTF LUC7L3 LY6G5C LYN LYST LYZ MACROH2A1 MAD1L1 MAG MAML1 MAP1S MAP2K2 MAP2K4 MAP2K6 MAP3K1 MAP3K2 MAP3K3 MAP3K5 MAP3K7 MAP3K8 MAP4 MAP4K2 MAP4K4 MAP7D1 MAPK1 MAPK14 MAPK7 MAPKAP1 MARCKS MARCKSL1 MARF1 MARK2 MARK3 MAST2 MAST3 MATR3 MAX MBD1 MBD4 MBP MCEMP1 MCM2 MCM3 MCM3AP MCMBP MCRS1 MCTP2 MDC1 MDN1 MECP2 MED1 MED14 MED24 MEF2D MEFV MEPCE MFAP1 MIA2 MICAL1 MICALL1 MICALL2 MIDEAS MIER1 MINAR1 MINDY1 MINK1 MISO1 MKI67 MLF2 MME MMP15 MMP9 MNDA MOB1B MOBP MON1B MORC2 MORC3 MPHOSPH8 MPO MPP1 MPST MRE11 MRGBP MRPL45 MRPS31 MSL1 MSL3 MSN MTA2 MTDH MTFR1L MTMR10 MTMR12 MTMR3 MUC16 MVB12A MVP MYBBP1A MYCBP2 MYEF2 MYH9 MYL12A MYO18A MYO18B MYO1F MYO9B MYSM1 N4BP1 NAA15 NACA NADK NAGK NAP1L4 NAPRT NBAS NBEAL2 NCAPG NCBP1 NCBP3 NCF1 NCF2 NCK1 NCK2 NCOA1 NCOA4 NCOA5 NCOA7 NCOR1 NCOR2 NDE1 NDEL1 NDRG1 NDRG3 NECTIN1 NEK4 NELFA NELFB NELFE NEMF NFAM1 NFRKB NFYA NHERF1 NHSL2 NIBAN1 NIN NIPBL NKAP NKD1 NME1 NMNAT1 NOC2L NOL8 NONO NOP56 NOP58 NPM1 NR2C2 NRBP1 NRDC NSD3 NSF NSFL1C NSRP1 NSUN2 NUCKS1 NUCLEOLIN NUDT14 NUFIP2 NUMA1 NUP153 NUP188 NUP214 NUP88 NUP98 OFD1 OGA OGFR OR2T27 OSBP OSBPL11 OSBPL8 OSTF1 OTUB1 OTUD4 OXER1 OXR1 OXSR1 P2RX4 P2RY8 PA2G4 PABIR1 PABIR2 PABPN1 PACS1 PAG1 PAGR1 PAK1 PAK2 PALS1 PANK2 PAPOLG PARN PARP12 PARP4 PAXBP1 PAXX PBRM1 PBX2 PCBP1 PCLO PCM1 PCNP PCNX1 PCTP PCYT1A PDAP1 PDCD4 PDCD5 PDE3B PDE4D PDHA1 PDLIM2 PDPK1 PDS5A PDS5B PDZRN3 PEAK3 PEBP1 PECAM1 PELP1 PFKFB2 PFKFB3 PGAM1 PGD PGGHG PGK1 PGM1 PGM2 PGM2L1 PGM3 PGRMC1 PGRMC2 PHACTR2 PHACTR4 PHC2 PHF12 PHF2 PHF23 PHF3 PHF6 PHIP PHKA2 PHKB PHRF1 PI4KB PIAS1 PIEZO1 PIGS PIK3AP1 PIK3R1 PIK3R5 PIP4P1 PIP4P2 PIP5K1B PITPNM1 PKM PKN1 PKN2 PLA2G4A PLAGL2 PLCB2 PLCG2 PLCL1 PLCL2 PLD1 PLEC PLEKHA2 PLEKHF1 PLEKHF2 PLEKHG3 PLEKHM2 PLEKHO1 PLEKHO2 PLPP6 PLXDC2 PLXNC1 PML PMM2 PNISR PNKP PNN PNP POGZ POLD3 POLDIP3 POLR2A POU2F1 PPAN PPFIA1 PPHLN1 PPID PPIG PPIL4 PPIP5K2 PPM1H PPP1R12A PPP1R12C PPP1R18 PPP1R2 PPP1R3D PPP4R2 PPP6R1 PPP6R3 PRAM1 PRCC PRDM2 PREX1 PRKAB1 PRKAB2 PRKAR1A PRKAR2A PRKAR2B PRKCA PRKCB PRKCD PRKD2 PRKDC PRMT3 PRP4K PRPF3 PRPF38A PRPF40A PRPSAP2 PRR12 PRR14L PRRC2A PRRC2B PRRC2C PRUNE2 PSD4 PSIP1 PSMA3 PSMD1 PSMD11 PSMD2 PSMG2 PTGES3 PTK2B PTMA PTPN12 PTPN22 PTPN6 PTPN7 PTPRA PTPRC PUM2 PUS1 PWP1 PXN RAB10 RAB11FIP1 RAB11FIP4 RAB31 RAB32 RAB37 RAB3GAP1 RAB3IP RAB44 RAB7A RAB8B RABEP1 RABL6 RAD50 RAD9A RALBP1 RALGAPA1 RALGAPA2 RALGPS2 RALY RANBP1 RANBP2 RANBP3 RANGAP1 RAP1GAP2 RAPGEF1 RAPGEF2 RAPGEF6 RASAL3 RASGRP2 RASGRP4 RASSF3 RASSF5 RBBP6 RBM10 RBM12B RBM14 RBM15 RBM17 RBM23 RBM25 RBM33 RBM39 RBM4 RBM5 RBM6 RBM7 RBM8A RBMX RCAN3 RCC1 RCOR1 RCOR3 RCSD1 REEP4 REPS1 RER1 RERE RESF1 RETREG2 RETREG3 REV3L RFC1 RFFL RFLNB RFX1 RFX5 RGS14 RGS19 RGS3 RHBDF2 RHOD RIC8A RICTOR RIF1 RIPK3 RIPOR1 RIPOR2 RNF113A RNF168 RNF169 RNF20 RNF213 RNF31 RNF34 RNH1 RP2 RPL18A RPL27A RPL29 RPLP0 RPLP2 RPRD1B RPRD2 RPS29 RPS3 RPS6KA1 RPS6KA2 RPS6KA3 RPS6KA5 RPS6KC1 RRAGC RRAS2 RRBP1 RRP12 RRP8 RSBN1L RSF1 RSL1D1 RTN3 RTN4 RUNX1 S100A9 SAC3D1 SACM1L SAFB SAFB2 SAMD13 SAMD9 SAMSN1 SAP130 SAP30 SAP30L SARNP SART1 SASH3 SCAF1 SCAF11 SCAF4 SCAF8 SCAMP2 SCAMP3 SCML2 SCRIB SDE2 SEC16A SEC22B SEC23IP SEC31A SEC61B SEC62 SENP7 SEPTIN2 SEPTIN5 SEPTIN6 SEPTIN7 SEPTIN9 SERPINB1 SETD1B SF1 SF3A1 SF3A3 SF3B1 SF3B2 SFPQ SFSWAP SGPP1 SGSM2 SH2D3C SH3BP1 SH3BP2 SH3BP5L SH3KBP1 SHCBP1 SIGLEC5 SIGLEC9 SIK3 SIN3A SIPA1 SIPA1L1 SIPA1L2 SIRPA SIRT1 SKAP2 SLA SLAIN2 SLC16A3 SLC26A6 SLC2A3 SLC4A1AP SLC5A6 SLC66A2 SLC9A1 SLCO4C1 SLK SLTM SMAD2 SMARCA2 SMARCA4 SMARCA5 SMARCC1 SMARCC2 SMARCD2 SMC1A SMC4 SMC5 SMCR8 SMG8 SMN1 SNAP23 SNAP29 SND1 SNIP1 SNRNP200 SNRNP27 SNRNP70 SNTB1 SNTB2 SNW1 SNX1 SNX12 SNX17 SNX3 SON SP1 SP100 SP110 SPAG1 SPAG9 SPAST SPECC1 SPEN SPI1 SPN SPTAN1 SPTBN1 SQSTM1 SRF SRGAP1 SRPK1 SRPK2 SRRM1 SRRM2 SRRT SRSF1 SRSF10 SRSF11 SRSF2 SRSF3 SRSF4 SRSF6 SRSF9 SSB SSH3 SSR1 SSRP1 ST13 STAG1 STAG2 STAT1 STAT3 STAT5B STBD1 STIM1 STK10 STK11IP STK17B STK24 STK26 STK3 STK39 STK4 STMN1 STOM STRIP1 STRN STRN3 STT3B STUB1 STX4 STX7 STXBP5 SUB1 SUDS3 SUGP2 SUMO1 SUN2 SUPT5H SUPT6H SUPV3L1 SUZ12 SVIL SYMPK SYNE1 SYNE2 SYNJ1 SYNRG SYT6 SYTL1 SYTL3 SZRD1 TAB1 TAB2 TACC3 TAF12 TAF7 TAGAP TAGLN2 TALDO1 TANC2 TAOK3 TAS1R2 TBC1D1 TBC1D10A TBC1D10B TBC1D10C TBC1D15 TBC1D2 TBC1D2B TBC1D5 TBC1D9B TBKBP1 TCEA1 TCEAL3 TCF20 TCIRG1 TCOF1 TERF2IP TET2 TFE3 TFIP11 TFPT THEMIS2 THOC1 THOC5 THRAP3 THUMPD1 TJAP1 TKT TLE3 TLE4 TLN1 TMBIM1 TMC8 TMCC1 TMCC3 TMEM154 TMEM179B TMEM181 TMEM230 TMEM63A TMF1 TMOD3 TMPO TMX1 TMX4 TNRC18 TNRC6C TNS1 TOE1 TOM1 TOMM22 TOMM70 TOP2A TOP2B TOPBP1 TOPORS TOR1AIP1 TOR4A TOX4 TP53BP1 TPD52L2 TPI1 TPR TRA2A TRA2B TRAF2 TRAFD1 TRAPPC10 TRAPPC9 TRIM22 TRIM24 TRIM25 TRIM28 TRIM33 TRIM56 TRIP12 TRIR TRPM1 TRPT1 TRRAP TSC2 TSG101 TSLIG2 TTC7A TUBA1B TUT7 TXNL1 TYROBP U2SURP UBA1 UBAP2L UBE2O UBE4B UBL7 UBN1 UBR4 UBXN2B UBXN7 UCHL3 UCK1 UFD1 UGP2 UIMC1 UNC13D UNC93B1 UNKL UPK3B URI1 USO1 USP10 USP14 USP15 USP16 USP24 USP34 USP4 USP47 USP7 USP8 USP9X VAMP2 VAMP4 VASP VAT1 VAV1 VAV3 VCL VCPIP1 VDAC1 VDAC2 VIM VIPAS39 VIRMA VPS4B VRK1 VSIR VSTM1 WAPL WAS WASF2 WASHC2A WASHC2C WASHC4 WBP11 WDFY3 WDR26 WDR44 WDR48 WDR55 WDR7 WDTC1 WIPF1 WIZ WNK1 WRAP53 WTAP XPO1 XPO4 XPO6 XRCC1 XRCC6 XRN2 YBX3 YJU2 YTHDC1 YWHAQ YY1 ZBBX ZBTB17 ZBTB34 ZBTB7A ZC3H11A ZC3H13 ZC3H18 ZC3H4 ZC3HAV1 ZC3HC1 ZCCHC17 ZDHHC18 ZDHHC5 ZFC3H1 ZFP36 ZFR ZFX ZGPAT ZMYM4 ZMYND8 ZNF106 ZNF148 ZNF185 ZNF217 ZNF22 ZNF281 ZNF316 ZNF318 ZNF322 ZNF567 ZNF592 ZNF652 ZNF687 ZNF800 ZNF830 ZRANB2 ZYX ZZEF1

Column: Table_1.xlsx-Statistical_analysis_-_FDR_0_05-Gene_name
Genes (14): ARHGEF2 CLASP1 LSP1 MAML1 NCOR1 P2RX4 PCLO PCTP SLC9A1 SPTBN1 STAG2 TSG101 VIM ZDHHC18
